Paper: PMC10212992
Gene lists read by software from the paper's tables and supplementary files (Rummagene). Names were converted to human gene symbols, whatever the organism studied; row order is not kept.

Column: 41598_2023_35212_MOESM1_ESM.docx-0-Gene_name
Caption: critical to fibrosis, we quantified mRNA and protein levels of such proteins, including fibronectin (FN**1**)  Supplementary Information 1
Genes (11): TGFB1, ACTA2, INHBA, SERPINE1, COL1A1, RPLP0, MYC, TGFB2, FN1, CCND1, BIRC5
